Gene lists read by software from the paper's tables and supplementary files (Rummagene). Names were converted to human gene symbols, whatever the organism studied; row order is not kept.

Genes (1023): CLK3 ARID1B TYRO3 MERTK CDK8 USP3 XKR4 ACTR1A SLC39A10 LMBR1L CELF2 SYT14 CCDC116 CNR1 SPEF2 RUNX1T1 FKBP1A ODAPH ICOS PEBP1 ORMDL1 ATRX CAPNS2 HRK FGF13 EML2 BORA MAFB DDR2 PURA HPSE KIAA1549L TRANK1 TGFBR3 PARD6G ABI2 EVX2 PRTG MFAP5 DAZ2 GOLPH3L SLC25A40 ARGLU1 VPS51 CNTN4 C1orf21 SUMO3 ZNF445 APBB2 CTNNB1 RIMBP2 SLC24A2 SUCO SLC9C1 RCSD1 WDR4 TNK2 CNOT10 RAB10 SLC24A4 EIF2AK4 MACIR PARP3 ZC3H7A TRIM33 NTRK3 ZBTB43 DEDD MYH9 CMSS1 PLSCR4 PCDH19 DHX57 GRM7 APMAP HS2ST1 LANCL3 BBOF1 MBOAT2 SSR1 STK24 MYLK4 POU2F1 CAMK2D PARP1 SEH1L STIM2 SEMA5B RASA1 ARSD DAZL VPS52 RIGI TMC6 PROSER1 FAM217B DNAJB12 FNDC3A CCDC7 FZD3 FCGRT ZZEF1 YWHAE ZNF559-ZNF177 MED12L ERLIN1 FOXP1 WASHC4 SH2D1B POFUT3 BBS2 MAIP1 AGPAT4 BBX GPD2 CRYZL1 PLPP2 ZNF177 TEP1 THAP12 RBSN ZNF839 ZGRF1 CDK14 TSPYL5 RNASET2 TSLIG3A FAXC PON2 CHST6 DNAJC27 PEAK1 CAMK4 PAEP UBE2K ZNF618 RNF24 DHX40 PLPP6 CD38 KCNK2 EIF4E3 COL1A1 PTCHD1 TMEM258 GAS1 DENR SHOC2 GDF7 HIF1AN CUEDC1 CACNA1I CATSPERH NUDCD3 MACO1 CFAP107 MYD88 EIF4E LRRK2 MS4A13 RIDA CNEP1R1 AR COPS7B HAUS8 BIVM LVRN E2F3 CRISPLD2 TFAM ANKRD16 BORCS6 VPREB1 RALGAPA2 PXMP4 SPOP NFAT5 VAPB SPRYD3 ZBTB10 CCL13 CACNB4 SHC3 BICRAL TTBK2 RTRAF PTPN4 F11R HEATR3 ZNF469 RBBP8 INTS8 UNC5C ASXL1 PCDH15 LAPTM4B MFN2 KCNJ13 SNURF RPF2 RAB17 NCKAP1 PTPRE CXCR4 LARP4 EXOSC9 DTNA TMED3 CDH13 MROH1 CCL18 CLTCL1 CAPNS1 RADX ERICH3 DNHD1 RBFOX2 NPLOC4 KCNG3 SESN1 ZIC4 TMTC1 PTCH1 SYNPO RIMBP3 SLC7A7 KIAA0319 SGMS2 MARF1 TBPL1 SDR42E1 GFRA1 CAMSAP2 NF1 ZNF664 KCTD19 ZC3H14 CA12 PTMA AMOTL2 DDX3X SNIP1 FHDC1 C15orf61 CAMK2G KSR2 HSBP1 NSMCE1 CCDC127 DUSP18 ZNF611 NOMO3 UBA5 DPM1 ZBTB34 PFN2 RBM12 ZDHHC15 SMIM13 DYNC1I1 DGKH KCNT1 PLPP1 ZNF512B INTS7 ZNF366 EEA1 ZNF773 AKT3 GPRIN3 FLRT2 MED6 LGI2 ZNF493 KRTAP5-7 SLC5A3 NEMP2 PTPN18 SLC15A4 MMP16 REEP1 HPS4 DDX3Y GASK1B ATP5F1A DPY19L1 MGME1 RHOG SLK PTBP3 AADACL3 WDR6 DUS2 ADAM22 L3MBTL4 AMPD2 GTF3C4 COG6 MFSD1 TRIM44 CCNT1 DNAH5 ENTPD7 PPIG TUBB3 IRS1 PUS7L FAM204A RPL37 USP10 DUSP5 LRIG2 ZSWIM3 PLPP3 SERAC1 KIF26B PDZD8 BEND3 ANKRD40 ABHD10 PALM2AKAP2 KPNA1 ANAPC1 IFT122 OLFML2A CEP162 CTNNA1 DAZ1 ABHD16A UQCRC2 ZC3H6 DPYS PDE7A EVL TMEM64 NABP1 WASL MED17 YAP1 CYP3A5 SERPINE2 EIF4A2 ABHD12B PALLD FBXL20 RAB3B SYN2 VEGFD ITGB8 STIM1 YLPM1 VANGL1 SLC1A2 MTPN HAPLN1 RNF38 UCP3 ADGRG3 ARL3 SLC35F4 CARS1 SORCS1 DDX6 PHF20L1 PITPNA WDR11 MYRF AKAP11 CIBAR2 CHMP4B NRBP1 GMPR2 FANCG STRBP SLC35E1 RAB14 SLC35D1 REPIN1 TSPAN17 ENC1 TGFBR1 UBE2Q1 PTGFR RIMBP3B AGO2 CCSER2 CEP89 ARHGAP20 NLRP2B PHAF1 ATP8B4 FAM186B PRDM13 INO80 CLCN5 USP25 BZW1 STOX2 FAM193B FAM227A JPH1 CNTNAP5 ZC3H15 EPC1 SERTAD4 HS6ST2 IP6K3 COPS7A IL4R CADM2 G3BP2 ZNF436 MAVS TRIM37 STXBP4 TSPAN5 TACSTD2 SLC25A12 STXBP5 PIK3AP1 H2AZ2 RC3H2 H3-3A RABL3 SLC16A1 SSH1 STAT3 GZF1 DCAF17 XPR1 TBC1D28 CPEB4 CERK BMPR2 DCTN5 CSGALNACT2 AIDA NRAS CBX5 HELZ NAIF1 CIPC MAB21L1 ST8SIA4 TSN SIGLEC9 LRP12 RNF215 VPS53 BCAT1 PLA2G2F TESMIN ZFP36L1 IL6R MPDZ TSPAN14 ZBTB37 BCL7A DYNLL2 LSAMP KCTD11 IL1A PURB RBBP6 TSHZ2 LIG3 MYOZ2 RRM1 IER2 KLHL15 ALDH3B2 NUTM2D USP13 JAM3 CPT1C RNF114 SNCA ATP2A2 MON2 NHSL1 RAB11FIP5 STRN TXK JAM2 SREK1IP1 KRT77 SLC25A2 DMXL2 HPRT1 HELLS PRLHR LEMD3 CT45A5 NEDD4L HECTD2 KLF5 SEPTIN10 PFKFB3 CDYL CTNNBIP1 ZNF185 CAPS2 SPATA3 CD226 SLC8A1 NT5DC1 PTCD3 FBXO11 MDFI ADAM23 NEXMIF ABCB11 MFHAS1 FAF1 SP6 TMOD3 EPG5 FBXO32 KALRN DMRT2 MSH6 CIP2A WDR3 SUSD6 PRR13 HGF RBM41 INTU KNSTRN MYT1L CT45A2 WEE2 LATS1 NCR3LG1 CSRNP3 INSR VPS50 GABRB2 TMEM255A ADAMTS12 PREX2 PTPN11 RBMS1 DNAAF19 MYO18A BIRC6 ABCC5 DDX4 GEN1 IBTK COP1 ABI1 TCP10L PRPF40A VAPA SFT2D2 SDC2 TMEM9B PSME4 C11orf24 MYOCD MAP3K9 RCOR1 AKAP13 CAMK2A MTHFD1L GALNT15 LRP6 DCUN1D1 RIBC1 DAZ3 WWC1 MIDEAS EIF4G1 BUB3 STRIP1 NYAP2 SNX19 SLC35H1 TANC2 BMP8B SLC35D4 PLA2G4C CLU DKC1 LYSMD2 HTR2A LSM14A FXR1 USP24 CACHD1 HIBADH CLNS1A CDC25A RRP1B TMTC3 UHMK1 SEL1L FAT3 OTX1 DERL1 KCTD18 KCNJ11 BRWD3 MAPT STAG1 PPWD1 SEC61A2 ITGB1 QRICH1 SRCIN1 SKIC2 YIPF7 CMC2 UBFD1 NRK LGALS8 MARS1 ILDR2 TRIP11 YWHAH NBR1 LIF RPP25 ZCCHC14 PDCD6IP ZNF154 DNAJB2 IFRD1 ARMCX3 CBL ZNF10 CDC14A TGFB2 COL12A1 RAB3GAP2 SPATA2 CNKSR3 UBE2I GEMIN5 CAMK2B FEM1B GPR31 SNX14 HYLS1 PRDM4 RNF44 RAB4A PMPCB STMN2 KCNK5 KIAA1549 MGA LIFR CELSR2 DTNB ATP9B ATL2 POU2F2 DAZ4 OTUD1 CAV1 HNF4G LPP RPH3AL PHLPP2 FGD5 RNF217 ZNF264 ZNF746 TMEM177 ALPK3 ARID2 SMAD2 CEMIP2 DHX35 MMS19 MARCHF7 JAZF1 ABL2 HMGCLL1 RECK VAMP4 ACVR2B RAD51D GTF2H2C ARHGEF7 PANK2 FAM241A GRIN2B URB1 CCDC169 NCOR1 GAD1 PARP14 SOX6 PEAR1 SPDYE3 JAG1 PDIK1L LTBP2 RASSF6 SPATA20 SMARCD2 HECTD4 DYNC2LI1 CANX GPSM3 TGOLN2 PLEKHO1 NQO2 NDUFB10 FGFR1 COA7 NUAK2 CAPRIN1 EIF4EBP2 OSBPL11 RPS6KB1 RETREG2 PCM1 MIER3 MAP3K2 PRKAR2A PPP1R3F NXPH1 FMNL2 NUFIP2 PTPN23 APBA1 NUP37 RPS6KA5 FGF2 RCVRN ATP8B3 SNAP25 PCBD2 SUGT1 TIMM10B SATB2 AFTPH HEMK1 MGAT5 PISD SLC16A10 WWC2 PTPN12 KIAA1614 TNRC6B RTN1 THADA SCRN3 NEBL TMEM192 ZNF429 SEMA4F SCYL2 CD2AP EMC10 CCER1 RBM47 SNX12 SOCS7 TRIP12 ATP13A3 SRSF2 INO80D RPL8 CREBL2 PRKCA METTL14 NFYA RFC3 CLDND1 ASB1 CLOCK RAB6A LPGAT1 MCM8 ORC2 TSPAN16 ARHGAP42 DGKD ASRGL1 ZNF597 NPRL2 PTBP2 ARK2N ABCF2 PANK1 EEF1A1 WT1 EXT2 AK4 CRIM1 FBXO30 ACSL3 TSC2 TCP11L1 KLC2 RASSF8 TMEM242 PARP9 AP1G1 PEG10 SOCS6 PRLR DNAI3 ATP6V1H CACUL1 G3BP1 ZFYVE26 PAPPA ZBTB18 PTCD2 GNAI3 TF C19orf12 DNAAF9 SLC44A1 SOX11 WNT9B MTCP1 UHRF2 FBXW7 MAP3K3 PIP5K1A TMED8 POU6F2 GLIS3 PCYOX1 DOCK9 CD180 SPDYE5 INPP1 TRPM8 TAOK1 FAM177A1 RBP7 ATXN1L ACTC1 DACH1 ZHX3 COBLL1 HOXA3 RTL6 NUP50 ZNF695 ETS1 ST18 GPATCH2L SPECC1 UNC80 CDH7 KIF1B HACE1 ANTXRL CPS1 ARMC12 DLC1 BNC2 USP9X RALGPS1 SSTR3 GTPBP4 SPRYD4 PPM1D ZNF224 P3H2 INPP5B MAFG PRPF18 PTP4A2 MAP3K1 TRABD2A RAD23B CTNNA3 EYA1 ATOSA CERS6 ASPG CADM1 PTPRD NAV2 ANK2 FIGN NUP107 C2CD2L MTMR6 BTRC FBXO33 SERPINB5 AMER2 NRXN3 ALCAM GLA SLC12A2 OXSM CPEB3 SPATA6 ARCN1 NCAM2 SLC16A4 TNFSF13B MAP2 IRF6 NLGN1 TOM1L2 UBAC1 RIC1 PDPK1 PPT1 ERO1B NEK7 PCCB UCHL5 GNAQ CTSH FECH CPD RNMT PSEN1 ETV1 FOXJ3 KRTAP9-9 MIB1 USP15 SLC4A10 UBR5 SPRY2 AFG2A CTTNBP2 LNPEP USP7 GRIA3 SLC7A14 PABIR2 FYN TXNDC17 XPO7 ZBTB8B RNF14 MTMR10 SHC4 CCR6 DPY19L4 SYNJ1 AAK1 BKGD USP49 IGFN1 LSM11 HAUS2 ST8SIA1 SORL1 GADD45B RASAL2 PLEKHA5 DSCC1 NLRP11 RIMBP3C YIPF4 MEGF11 FKBP1C SAV1 LMO4 KCNC4 PRRC2C GLDN SLC67A2 ARRDC3 TLR7 CYP2C8 ANKRD20A1 SRGAP3 GOLGA1 GART SETMAR CTSE SEC31B LRRC7 SEMA5A SP4 NRXN1 SREBF2 LDB2 WDR5 HDAC2 DAPK1 DMAC2L BCL11A PTPRT KCNA2 FBXO42 PROP1 DOCK4 HMCN1 NUP133 TOP2B CYP26B1 RBBP5 ZNF609 VWA3B ZIC1 E2F7 CCDC47 VCL SNX6 TMEM178B PROX2 RAB28 DLST SPOPL CHD2 MRPL42 NUDT3 FRK BDH2 MKX ARIH1 HEATR6 RAPGEF5 PRRX1
Column: media-9.xlsx-GENE_all-Unnamed_35
Caption: the total 64 miRNAs identified, 50 had targets commonly predicted by all three software (**Supplementary Table 7**)

Genes (309): DAPP1 IL1A ZFYVE28 UHMK1 PTPRE ABHD17B TMEM59 MCMBP ZNF608 ZNF512B KCNA2 FNDC3A SATB2 PDP2 ELF5 DENND2C DNAJB12 CDC25A NISCH FLRT2 VANGL1 RECK STMN2 ZC3H12D MITF UBE2I TMEM178B TNRC6B NAV2 SUSD6 BMPR2 SYT16 ANKRD16 UNC5C FBXO42 SPOPL TRAK2 CREBL2 CRIM1 ORMDL1 LAPTM4B BCAT1 VAPB ZNF507 ZNF264 ANTXRL ACSL3 VAPA PTPN11 MTCP1 KCTD11 DOCK4 DMTF1 PLCB1 RTN3 TACSTD2 C1GALT1C1 STXBP3 PARP9 RFNG KLC2 ZBTB10 ZBTB8A SUCO XPR1 RNF34 TSHZ2 LRRK2 NR1D2 LSM14A SRSF2 ANAPC1 LRP2 CAPNS2 MT1A TFDP1 JAG1 SPCS2 GNPNAT1 BAZ2B CYREN ZNF578 APOD SPATA2 RNF44 DACH1 PRKX EIF4EBP2 USP10 ABCC5 ZNF212 ZMYND11 ACTG1 HOXC8 UCP3 CEP162 PER1 FLCN TNFSF13B SORCS1 ZBTB44 ZHX3 AMER2 PLA2G4F TMEM242 RIMBP3B GDAP2 ZNF493 ZNF460 JAZF1 PFN2 CLCN5 DMXL2 PYGO2 COL1A1 GASK1B TBCK SUMO3 ZDHHC23 CPD PRLR DKC1 ACSS1 SNX18 USP9X RIMBP3C UBR3 TCEAL7 GABRB2 AMFR C1orf21 YIPF4 CYP7A1 ACVR2B RPS6KB1 PTBP3 VWA8 GLIS3 TXK MEX3D RAPGEF5 NCOA3 SNX4 INTS10 GRIA3 BEND3 HMMR AMMECR1L ERLIN1 LONRF3 CAMK2D PKP4 NUFIP2 NOS1AP SNX13 BORCS7 DLK1 LY9 MRPS18B MAGOHB TRAF3 DGKH CERS6 ARHGAP18 ZNF436 TIMM10B SKIL CHMP4B PLPP6 ERO1B ASXL3 RNF38 IRS1 LRP1 ZNF746 RIMBP3 ERAP1 IPPK TLE4 EPHA3 TRIM4 CDC14A INO80D SPRYD3 THSD7A SPRY2 SMYD1 PURB BCL11A TSPYL5 WDR5 LRRC27 BCL7A SOX17 SNRNP48 ZNF574 KDM2A FAM120A CAPNS1 TOM1L2 BORA CFLAR GOLGA3 AFG3L2 DOK6 SLC5A3 CSMD1 RBM27 TWF1 MTX3 LEMD3 RNASE7 TRIM33 EPC1 WDR11 EYA1 SLC16A1 PTMA PIAS2 FAM133A RAD23B EIF4A2 IL4R CCDC7 VTI1A PPP4R2 RAB9A TBC1D8B AIDA SHANK2 GLDN ARGLU1 EIF4E3 COL6A1 GPD2 NUP50 LRIG1 ARID1B CIBAR2 ZBTB43 MDFI SNIP1 PLEKHA5 SNCA FYN DNAJB2 RIC1 NCS1 SHLD1 CCDC186 VCL BRCA1 NONO RBMS1 CBX5 AFDN HS6ST2 ZNF10 RPP30 ZNF618 MAP2 ACSL4 LRP1B OS9 FFAR4 SPDYE5 LMO4 SLC15A4 CAVIN1 MTOR PJA1 GNB1 PCDH19 USP25 MYT1L SP4 C19orf12 OTX1 L3MBTL3 SARS2 DDX3X PRPF18 AADACL3 PPM1D YWHAE BRD10 DIXDC1 XPO7 CDK8 MYRFL SERPINE2 AP3S1 SPOP ABHD16A ZNRF3 GAD1 TMED7-TICAM2 PHF14 FBXW7 LARP4B COL4A1 TAF9B PCYOX1 EIF4A1 KCTD18 RASSF6 JAM2 SLK SNAP25
Column: media-9.xlsx-GENE_all-Unnamed_36
Caption: the total 64 miRNAs identified, 50 had targets commonly predicted by all three software (**Supplementary Table 7**)

Genes (156): ELMOD2 PFAS POLR1B ZNF778 EYA1 VPS13D ARL17B PSMC1 GPR174 CACNA2D3 EHMT1 GASK1A MNMIP1 TIMP4 MLLT6 CDH3 ZNG1A NIPAL2 CYP46A1 EFNA5 STXBP1 PKDCC TPTE2 CNNM3 ADAM7 LIMS1 NNT PDZRN4 PRKX MS4A14 SLC4A7 HMX3 NR5A2 CCDC14 GFAP TRABD2B TBC1D25 KPNA4 B3GALT5 HM13 KIF23 CD5L TRIM8 DDHD1 ADAMTS6 UTP11 GANAB B4GALNT1 SLFN5 RAD1 ICAM3 BTBD7 TMEM81 HERC4 ZNG1F PIGP SMIM11 SOBP BCL11A PURB ERC1 PRLR SUCO SPTBN2 ZNG1E CXXC5 FAHD2A SET MPZL3 DHRS7B TBC1D16 CD226 YIPF4 KLHL8 C1RL SIRT7 C2CD5 CCDC7 TNFSF4 KIF3A PDE2A BTBD8 KIAA1671 NKTR CUL4A LDLRAD4 MITF PLA2G3 MECP2 THRB SYT5 SEC22B NEURL4 KLHL18 BTBD9 CGNL1 ABCB11 ATRX RBM39 PTPRB CSRNP2 CENATAC TGFBR3 ZNG1B DCT PARVB SPATS2 NRK STX7 OR52W1 CD2AP ZNF69 RAB35 MRPL17 KIAA0040 KLF4 NACC1 ZNG1C MOBP FABP4 LRRC36 KLC1 KDM4C NUCLEOLIN KIF6 POLK INO80D PIK3C2A ANK3 MCM3 FMNL3 TPD52L3 TPH2 SSX2IP MAP3K4 KDM3B TAL1 FKBP11 HECTD1 CST3 RNF8 LOC102723553 ZNF697 TMBIM6 ZDHHC22 EPPIN DISP2 FOXP2 KCNA2 PPIG VIPR2 SYK C14orf180 SP4 OTC OR5H14
Column: media-9.xlsx-GENE_all-Ov_miRNA_EV_13
Caption: the total 64 miRNAs identified, 50 had targets commonly predicted by all three software (**Supplementary Table 7**)

Genes (486): KDM2A PKIG FOXJ3 ZNF25 SYT5 SNX2 KYNU GRM8 APC2 CCDC88A SMAD4 ADGRE2 KAT6A PPP2R2B TMEM123 SPTAN1 KCNQ3 ADCY10 KDM6A SLC30A4 THRA CNTNAP3 DNAH5 SSBP2 SLC39A10 TSC1 GLMN PLA2G4C CIBAR1 SLC38A1 DOK6 WDR48 RAB35 TMEM192 MEOX2 LCLAT1 NCKAP5 UGGT2 PCDH17 SCARB2 TCAF1 YTHDF3 ARID3B KMT2D TPH2 PARG TP53BP2 RBM27 MAMDC2 C1orf21 EGR3 FBXO41 SIX3 BICD1 DPH6 ETFA ACOX1 AKAP13 ZBTB7C CEP43 ROBO1 CACNA1E ERP44 PIP5K1C LEF1 SERGEF GUCY1A2 HEPH EYA1 DNAL1 NFIB CDC14B LPGAT1 CGNL1 RGS5 ESRRG HDAC8 GPR135 NECAP1 NUMB FGF14 LRRC4C POU6F2 UBR5 ZNF519 ELF2 RBM24 ADGRL3 RAB30 NR2C2 MEF2D WDR3 CENPA GRIA2 TMX4 LUC7L2 SLK LRRC69 CEP57 MRTFA ARID5B MSTN WEE1 PNRC1 CUZD1 CC2D1A SYNGAP1 CLASP1 PTEN FAM20B UBE2V1 LRR1 PIGR ZBTB18 FBXO30 KIF23 QRFPR GIN1 ZNF155 SLC41A1 MED13L ABHD13 RBM25 CUX1 TAF6 HBP1 SSUH2 FURIN AGO2 FAM169A NCR3LG1 HEBP2 ATL2 SORCS1 NR5A2 PCYOX1L PLA2G3 DHRS7B PGGT1B ABHD2 RSRC1 DDHD1 CDK1 SNTB2 PKP4 FAM120C RIMS1 ARL4C KLF16 INPP5J LAPTM5 EMG1 CXXC4 CELF2 CALCRL ZNG1F ZNF776 EVI2B ASH1L LRRK2 PPDPFL VLDLR HOXA1 TFE3 MFNG FCHSD2 UBE2Z PLB1 ZNF773 ADCYAP1 FOXP2 RASSF3 PPP2CA CAMK1D HECW2 IYD PCMT1 IBTK DNAJC6 ZNF609 SAFB2 TNRC6A MORN4 MBNL1 OCRL FBXW7 LOX EPPIN CAPRIN2 MCF2L2 ZC3H11D ZNF827 FBXW2 CCDC28A PDE4D GREB1L DCP2 SEMA4G TRABD2A ENAH THSD7B ZNF423 GPRC5B RBM39 ASRGL1 PI4KA ENPP6 IL5RA ROR1 RAPGEF4 FBXO3 RMND1 GFRAL PRG4 ADRB1 RILPL2 SLAIN2 LSAMP HACD3 CLYBL UTP18 FGF7 CPEB3 FAXC ELOVL7 RBMS3 EIF3J TMEM165 GBP5 GTF2A2 GOLM1 PLXNC1 PRKCI S100PBP AKAP6 GABRE RORB TSC22D2 S1PR3 SLC31A1 ADD2 WFDC13 STK38L ITGA2 APC FLRT3 ZNF616 IL12B SMAD2 TMEM212 PPIP5K2 RARS1 FLG PPARGC1A FAM199X MTAP FASLG GCC2 PCNX4 CHMP7 RAB12 CXXC5 REST XKR4 ANK2 MINDY2 FBXO42 AFAP1L2 ZSCAN9 PDGFRA REV3L ZBTB20 SCGB2A2 EYA3 IFT70A DCBLD2 TTBK1 RNF130 NDRG4 ANKRD52 GRIN2B LPP CD226 SMIM19 CLCN5 IFT57 ZNF704 TRPS1 RECK DIAPH3 TFAP2B SLC46A3 SATB1 ZC3H6 RYBP SDR16C5 C1orf141 KRTAP4-5 KLHL29 CYP19A1 FZD4 SALL4 ELMOD2 SOX6 SNX27 ONECUT3 LHX4 SPRED2 SLC16A7 CACNB3 FIGN OTUD3 MIER3 CNBD2 LRRTM2 SLC27A6 BCL11A FHIP2A DAZAP1 POLB UBR1 LAMTOR3 PLK2 ANAPC16 FZD5 YIPF4 MMS19 PNISR ANAPC10 TGS1 RBPJ PARD3 XPR1 ABCB10 ZEB1 CERT1 LYPLA1 CRLF3 GATA2 RBPMS GRAMD1B RNF6 ATP10D PCDHB1 CPNE2 GALM ZBTB44 COL9A1 RPAP2 LRTM3 ZNF697 CD2AP FRS2 UBASH3B PRKAA2 TACC1 NAV1 CDK13 RALGAPB HEATR5A CCAR1 CNKSR3 CACUL1 LGALSL GSK3B FLG2 ZNF148 SNRK STRBP PITPNM2 SPRY3 HPS3 SEPTIN7 TGFBR2 PGCKA1 ILDR2 KCNH8 BICRAL SRGAP1 ZEB2 PCDHB5 FLRT2 ANKH SNX16 LAPTM4A NPAS2 CDK5RAP2 THRB TGFBR3 RBMS1 SCAI UPRT DMXL1 CLOCK MAPK1IP1L BCORL1 TRHDE INO80D MTO1 CDH8 BTRC ELOVL6 MCOLN3 GSE1 SETD7 SLCO4C1 ANKRD44 NFKB1 PHACTR4 MTPN SLC4A4 CCDC7 SP4 TWIST1 KANSL3 LIN7C NPSR1 PDZRN4 GATM ADGRL1 GXYLT1 GADD45B CADM2 AP1S2 ARMC8 SUB1 SON NCOA1 STXBP5L CXCL11 TMEM135 DCLRE1C PRDM16 MKKS SPAG16 KIAA1549 SEC23A TLK1 ISL1 TMEM98 ZNF561 ITGA1 MOB4 ATP1A2 SLC16A6 RNF207 SCN11A SKIDA1 KCNA4 NTRK3 EYA2 CYP26A1 DDAH1 MYO5C ANGPTL3 CCDC90B TBXT C22orf39 MECOM SSPN SIPA1L1 BNIP5 TSPAN2 C6orf58 OTX2 ARIH1 PI4K2A ERG CSRNP3 CCNA2 NSD2 UGCG B3GALT5 TCF12 MRPL17 SOX14 MPHOSPH9 SDK1 OS9 ZNG1C AHR HYCC2 MDN1 REPS2 RTL9 ZBTB37
Column: media-9.xlsx-GENE_all-Unnamed_38
Caption: the total 64 miRNAs identified, 50 had targets commonly predicted by all three software (**Supplementary Table 7**)

Genes (251): IL12B LGALSL CAPS PHF19 TBC1D15 TNFSF8 ELMOD2 ARMC8 FOXJ3 PARD3 ADGRL1 ABCB10 FASLG GALM SSBP2 SMAD4 ROR1 LEF1 ABCA13 SNRK NR2C2 KCNH8 TGFBR2 KLB EYA1 UBASH3B LSAMP PIEZO1 PI4KA FZD4 KLHL9 DENND2D SEMA4G SHC1 KLF3 SLC16A7 SOX5 LURAP1L ERG RBM24 HTR2C PDE4D BTBD7 NDRG4 SLC35E1 POU2F1 UBR1 ZCCHC14 DAZAP1 SNTB2 RAD51 DCBLD2 GOLM1 ZEB2 HAS3 INSIG1 MIMS2 GATM DDAH1 CD164 CXCL11 AFAP1L2 AFF4 FURIN RBMS3 PPP1R14B ZC3H6 TSPAN2 WEE1 RPRD2 ADGRE2 PCDH17 PPDPFL SH3D19 THSD7B ZDHHC2 ADGRL3 FNBP4 SLC39A10 ISL1 CHD7 ETV5 PRG4 KIAA1549 PIK3C2G SCAI SIX3 ZNF609 ANAPC10 OTX2 SLC41A1 ZNF704 IL5RA BICRAL DCAF10 LCLAT1 ARIH1 RAB35 ANKRD44 SMC4 RECK RASSF3 DMXL1 FAM199X C6orf58 SDK1 RAB17 RAB12 STK38L MYOCD NCAPG2 CACNB3 ABRAXAS1 DOK6 TMX4 UBE3A ZNF793 TBXT CC2D1A FMNL2 AGPAT3 CHRNA3 APOBEC2 OTUD3 UBE2Z AKR1C2 ATG14 FAM91A1 ASH1L FZD5 FBXO42 DNAJC6 MEF2D RTL9 FBXO30 THRB IYD SOX14 PI4K2A PRKAA2 CFL2 SLK PRDM16 CNRIP1 DIAPH3 FBXO3 CGNL1 MMS19 SKIDA1 HOXA1 RNF6 ELOVL7 CXXC5 CEP43 GNL3L CDYL2 FBXL17 CCNA2 CAMK1D ANXA10 SYT5 ZNF398 SSPN ANKRD52 FHIP1B CXXC4 REST CDH1 REPS2 LAMTOR3 ZBTB18 XIAP MBNL1 GXYLT1 COL9A1 GRAMD1B ZNF561 FLT1 EYA2 STXBP5L SLC16A6 KCNA4 MECOM SLC46A3 RORB TPCN1 ABHD8 GREB1 CD2AP TTBK1 ZNF697 S100PBP IFT70A RAPH1 ACOX1 PIGR TSC22D2 GSE1 LPP PPARGC1A PKIG RIMS1 CLOCK SOX6 CNOT1 CLASP1 PIGG TRHDE OCRL MFNG PHACTR2 NUMB GBA2 PCDH7 KLF4 PLXNC1 STRBP EGR3 PDGFRA EFNB2 CRLF3 DNAL1 ARHGAP26 AKAP6 CCDC28A ABHD2 MRTFA TMEM98 TENM2 KBTBD8 SLC31A1 ABHD13 LPGAT1 LAPTM4A AKAP13 KCNJ2 SLC12A8 KLF16 MIER3 TGFBR3 PITPNM2 ARHGEF12 MINDY2 ORC4 INPP5J ADCYAP1 RBFOX2 FBXO41 TNRC18 SCARB2 SORCS1
Column: media-9.xlsx-GENE_all-Unnamed_39
Caption: the total 64 miRNAs identified, 50 had targets commonly predicted by all three software (**Supplementary Table 7**)

Genes (163): PNISR GCSAM ZNF721 TRIM52 RPF2 ODF2L FRYL FIGN SLC30A7 IPO9 ADAM10 MIER1 ARF4 PIP5K1A KRAS TCEANC SIN3A SLC35A5 SPATS2L OR10AG1 TFPI PHF6 ZNF816 CDR2 ZBTB7C SLK PLXNA4 FAT3 RMDN2 IP6K1 RBM20 UTY CHORDC1 CTXND1 SCD ZNF692 FANCI ABHD14A-ACY1 BRD4 GAD2 TRIM13 LOC102723475 SRP72 ERCC6L2 SLIT3 SYNJ1 GOLGA8B DGKK ACP6 PDHA1 GOLGA8A GOLGA6L4 TMEM168 DMD IKBIP PCDHB1 RNF41 CUX1 POLR3D GLRX3 MRPL27 NECTIN1 SLIT2 TRMT9B TP73 CADM2 TMEM170B MAK HEG1 AP1G1 GALNT11 BBS2 IPMK SGCB ZEB1 AKAIN1 ROCK1 PTGER3 RBM4B HOOK3 TRAPPC11 ARL5B SAR1A TBX22 PCDH10 HELB SLC25A30 SNX27 IGF2BP1 OR2M4 ITSN2 TTR CDK15 LETM1 TM7SF3 GOT1 WTIP HS3ST1 NUP155 CWF19L1 GOLGA6L10 LCORL PRLR PPP2R1B AGO1 POU5F2 DCC TM9SF1 ZDHHC23 IL10RA GOLGA8F RBM46 ZNF674 OSBPL6 POT1 WASF3 TMEM267 ZMAT3 KCNE1 ARHGEF3 C22orf39 TNFSF8 IPCEF1 ADH1B ITGB3 CFAP44 RBMS3 AKT2 CHST9 MAGOHB DACT1 AP3B2 P2RX3 MATCAP2 SORT1 SLC25A4 ZNF451 ADAMTS2 APBB2 DDX25 AFF1 ST3GAL2 ZNF230 MIEF1 FZD3 KPNA4 GPR180 FASTKD3 ZNF699 SCN2A CHD9 AP5M1 LRCH1 NTNG1 OTUD7A SYVN1 THAP2 TBC1D15 MAP3K2 RNF8 USP6NL SLC1A2 PTPN21
Column: media-9.xlsx-GENE_all-Ov_miRNA_EV_14
Caption: the total 64 miRNAs identified, 50 had targets commonly predicted by all three software (**Supplementary Table 7**)

Genes (1864): HAPLN1 STK38L PHTF2 PCDH11Y PBX3 TTC21B KALRN HCFC2 IFT81 MTFR1 CALN1 SECISBP2L FRMD4B PGAP1 MTM1 APOOL EGR3 TAF12 A1CF PUS7L MYO9A HIPK1 GABARAPL2 DAG1 MARF1 CHSY1 CTSC DOCK4 ADIPOQ PAWR NAA16 DHX36 USP15 CDK12 GARRE1 GNAQ CNOT8 FEZ2 ZNF267 ARIH2 SPAG9 HAPSTR1 CYP1B1 KLF12 SERF1B EXOG BAG5 HNRNPK PCGF6 GOLGA8F LATS2 TEAD1 CELF2 FAM114A2 IGSF3 SH3GL1 BLTP3A CNOT7 TEKT5 CNN3 SLC39A14 FOXP2 SLC38A2 TNFSF8 RPL23 ERGIC2 TJP1 DPY19L1 NPY2R ZNF536 MBD5 HPSE CLASP2 ITSN2 CTNNA3 CDK17 GPRASP3 PTPN13 ZNF518A SHROOM4 CAPRIN2 FUT4 ZC3H6 PGM2L1 CYB5R4 KCNJ15 IPO9 NOC3L EPS8 RSBN1 DUSP1 CDK2 ZNF148 TLN1 FBXW7 SIRT1 ZNF281 SCML1 BIRC6 SHC4 PHF10 PIGX PDE4DIP PTGER3 GATA6 HOXA5 EGFR INTS7 YES1 PCDH8 ZNF711 CPEB3 ABCD3 GOLM2 ALG10B LNPEP TMEM170B RFTN1 CBX5 AP1AR SKOR1 SLC1A2 CLYBL DNAAF6 EXD2 RC3H1 DGKA CALU MAP4K4 PARP8 STAG1 MAP3K2 CASZ1 KMT2E GRIN2A JADE3 TRIM52 KIFBP PPM1A FAM76B YWHAG EFNA1 KATNAL1 YWHAQ TLR4 NAMPT VEZF1 SPATS2L ARHGEF17 MAMDC2 ATXN1 KIF24 DDX4 GUCY1A1 SAMD12 XRN1 MCUB SLC30A7 ARHGAP5 PMAIP1 FAM184B COP1 DDX3Y WASF1 SLC8A1 ZNF655 PKD1L1 RBSN ZNF80 KDM4C FAM9C RANBP10 TEC IRS1 DZIP1 EIF4A2 SOX1 CEP120 ITGAV TRPM3 MXD4 GOPC SLC5A3 PTPN21 AKAP6 NHLRC2 RPS6KB1 THSD7A HYCC1 SHISA2 TRAPPC8 ARHGAP6 FAM168B FRY VWC2 OTUD4 ZNF441 ZBTB37 TMEM147 CALHM5 XKR4 FAM3B MRPS35 LHFPL6 TLR3 BDP1 HMBOX1 RPS6KA3 CCER1 ARMC2 SENP5 DNMT3A SBNO1 PHACTR3 KCNMB1 ZYG11B PRKG2 VTI1A PLCL1 BICD1 TMEM26 ELK3 LPAR1 UBE2B CYBB LDHC DIS3 HIF1AN EXT1 NR4A2 ZNF280B FRK KANK1 VAMP7 SCN8A TMBIM4 ATP2B1 KLF10 KLRD1 TXLNG PIP4K2A ICE2 GPM6A CNOT6 LRCH2 PEAK1 MAP3K8 MAP9 NMD3 N4BP2 ANO5 KLHL3 SCN3B RNF180 PLCB4 ZNF260 CDC14B FMO2 RFPL1 ATP5F1B KLF13 STARD6 UBQLN1 PKIA CHURC1-FNTB MATCAP2 IP6K1 TLCD5 SCOC ARID5B ELK4 LY75 LCORL B4GAT1 ZNF423 GOLGA8B TRIML1 UNC50 PAG1 IGSF10 ARFGEF3 BPNT2 DDX1 RPAP3 FSCN1 ZFX PDS5B HYCC2 PARG SLITRK1 VAPA SENP6 VASH2 CALCR TAF9B SAV1 PCDH7 LATS1 SLC15A5 IFT88 NUP153 NR2F2 B3GLCT STK4 ABCA1 EXOSC6 MBNL1 ASAP1 LHX9 PI4K2B BBS12 FER SEMA3F CREB5 BCLAF3 ELAVL4 CEP95 TLN2 CAST FXR1 ST6GALNAC5 SH3PXD2A RTF1 CPEB4 RHOT1 XPO1 UCHL5 ZBTB8A CDK13 PHF6 FAT4 DPY19L3 PPIL4 BPY2C ADAM10 QKI LYRM2 WDR11 TSNAX INPP4A PPP1R12B NPTX1 ANKRD44 STRN PLCB1 UBN2 CXCL9 ARHGAP18 PTPN12 UBE2W MAP2K5 CNST RAP2C CDKL5 TSLIG2 USP31 RAP1B CDK16 PRKN GEN1 SESN3 GLRA2 NPIPB2 NCOA7 SLC25A27 GPATCH2L ARL8B VEGFA ASXL3 ARK2N RELCH TRA2B PPFIBP1 OSBPL11 CCDC186 FARP1 DNAJB14 KMT2C CACNB2 CDYL PHC3 WDR12 DUSP11 ARPP21 PRKD3 STK17A CEBPD ESCO2 AASDH ALG2 SGPP1 PHACTR2 LDLRAD4 TAOK1 UBE2R2 TAF4 FBXW2 BBX WDPCP TMEM33 SCN9A SCN1A RO60 CLIP1 NAP1L2 PLCG1 NFIA C6orf120 PIM2 MORC3 ROBO2 TSC22D1 ALCAM RSL24D1 NIPBL RNF5 FAM241A FOXG1 PTCHD1 POLB TC2N PDCD10 PLXNA4 JMY ANLN DDX3X RBM47 TIAL1 ZBTB34 ZNF550 ZBTB5 SLIT1 DDX55 TMED2 JKAMP CYTH3 CSRNP3 PCSK2 ATMIN PAK5 NEO1 UBR1 FIGN ZBTB49 DCAF10 ZNF516 CCSER2 CNOT9 SH3KBP1 YAP1 PI4K2A CLVS2 ACE2 PTPN14 GLUD2 BDKRB2 RORA MZT1 GOLGA8N DNAAF4 CRYBG3 COA1 MGAT3 PTK2 YPEL1 RWDD2A NPY1R TBC1D31 FAM120C SEMA6D MKLN1 TTC14 MTMR6 ZNF891 CDC14A ZNF548 NAB1 SBF1 MBLAC2 TENM1 SNX30 GNPDA2 PAK3 DMD MS4A2 SINHCAF GPALPP1 MBTPS2 GUF1 SMIM5 PI4KB RBFOX2 E2F3 NCOR2 GDAP1 ADCY2 SEMA5A MARCHF8 CHD2 RPRD1A PAK2 RND3 ACTC1 USP9X RPF2 SULF2 SYDE1 TENM3 PLCXD3 PPP1R9B TP53INP1 MIB1 IPO8 LETM2 CCNJ PXYLP1 RET CCNA2 SEC24C FOSL2 GPR158 CDH20 N4BP2L2 SDR42E1 ERMP1 ZBED3 EVI5 DCBLD2 SELENOK CNKSR3 SKA3 TMEM17 QTMAN MEX3C SATB2 MBOAT2 CNTNAP3B KCTD8 SREK1IP1 RUNDC3B USP6 PLEKHA3 SYCP2L BDNF INTS6L JADE1 SPART HNRNPD APC CYYR1 VASH1 SNX1 SLITRK5 RRAS2 SCN5A ZSCAN12 HSPA9 SNTB2 DNAJB5 ZFPM2 BAZ2B VIRMA MTHFD1 RAPGEF2 ZBTB8B ZNF200 SLC35B4 SPTSSA BPY2B ZNF721 FBXO33 MARCHF6 NT5DC1 TIFA STRN3 RAP2A IKBKB OSTM1 UTP25 MAP3K7 XKR6 TET2 ARL5A GNAI3 PHF21B NOVA1 ACVR2A ANKRD13C TNFRSF11B FUBP1 ARID4B CNOT6L ESRRG PDK1 USP18 DNAJB9 PPIP5K2 HGF DAZL UBA6 SYVN1 FAM107B PPP1CB FAM13B BPTF TRIM23 CD38 CARM1 CHM LRP1B PDE4B LBR LONRF2 ZFAND5 ZDHHC17 ZNF770 EXOC6 UGT2A3 FLRT2 BRCA1 WDR47 NFYA MATR3 NDUFS1 H3-3A SLC35F5 CEP85L EDEM3 SLC2A14 CCDC144A MEMO1 RWDD1 NOG SAMD8 RIMS3 TRIM33 TMEM67 GAS2L3 LGSN SLC24A4 CDK14 NCK2 SIAH3 KCNJ16 STYX ZC3H14 ARL6IP6 DARS1 ADIPOR2 SLC41A2 FSD1L ASF1A KCTD16 GJA3 ZNF697 UTY MARK1 ZCCHC10 AKAP7 NR5A2 DSG3 LIMA1 RDX SORT1 MARVELD3 REC114 EIF4E CUL5 ABHD17B STXBP6 GNB5 IL17F CERT1 PPWD1 TBX22 PRTG PTBP3 ZNF181 OTUD7A EBAG9 SIRAL1 TGFBR3 MLIP C11orf87 PPM1F AMBRA1 FGD4 CLCC1 GOLGA6L4 ZFC3H1 DCAF17 PARD6B CAPZA2 OGFOD1 MRRF ZNF365 TUSC1 WIF1 PPM1B XRN2 PSIP1 COPS2 OR51E1 COX11 DDX25 PLPPR1 MOK FAM8A1 AGO2 LRRTM3 TMEM220 TRANK1 ATRX PIGN KLRF1 SAXO2 CFHR5 GFPT1 RFC3 PANK3 PARD3B CEP97 MCFD2 TAF3 CLASP1 CLEC7A SHROOM2 TRIQK TTC9C SOWAHC EXOSC9 MAP3K1 DGKE RIC1 TMCC1 RLIM NSA2 CARF RBM20 SNAI2 MRPL22 RUSC2 PCLAF DNAJC3 GTPBP10 STXBP5 GOLIM4 TMEM183A SRSF2 TMEM245 PIK3C3 NOVA2 KBTBD7 EDNRA KDR DRP2 MKRN3 SCAI DDX53 RLIG1 USP27X RALGAPA1 FAM135A TPCN1 PRDM16 MED6 CCNG2 CSNK2A2 NEDD4L PDE5A ATXN1L PTBP2 CACUL1 PLPP6 ZNF326 FAM227A MPRIP TMEM154 AFG1L DNAI7 MPV17L MTR CLMN TUBGCP3 KBTBD8 MED1 ETV5 MPPED2 NKX3-2 CDKN2AIP MTO1 GUCY1A2 CACNB4 PCDHA4 ZNF292 ZNF692 CDC73 PTPN11 PPP2R5E WHAMM ARID2 ARL2BP TMOD2 DCUN1D5 ZNF532 ZNF431 GFI1 PRKAR2B SETD7 COL4A6 FGF9 SHC1 PRKAG2 ZNF652 PPARA VGLL3 SLC7A11 MRTFB NFIB MRPL32 ANK3 PRDM1 TMA16 HMGCLL1 TMTC1 KLHL14 VCPIP1 MACO1 MYB WDR45B ANKRD6 PKN2 SGCB CCDC152 FNIP1 EPB41L4B TMEM200C STXBP4 PI15 CDKN2B GMPS B3GNT2 LRRC58 TRMT5 ARIH1 PCARE PHEX MMP16 RABIF ARHGEF10 MYT1 ELAVL2 KLF4 GLIS2 SNX29 SERF1A KCND3 IER5 PTAR1 FRRS1L COMMD3 BRWD3 NBR1 PIK3CA MAP3K5 NUDT4 KDM7A CDH19 RNF13 ZNF662 FOXF1 EGLN1 SOCS4 SOX15 S100PBP HECW2 PLEKHA8 RIDA SLC35A1 PLAA AGO3 GIGYF1 NKAP LOX ANP32B PPP2R2C FYRD1 CLN8 HOOK1 LPAR5 CRH ZNF302 AMER2 CUX1 TRIM59 WDR72 TRAPPC6B AKT3 ACVR1C POGLUT2 CBL PCDH10 MSN ZNF124 PPP6R3 HCN1 CUL2 PCNX1 BLM MYNN SFXN1 RNGTT PUM2 RASSF8 LMBRD2 CITED2 GAL3ST1 GNPDA1 FUT9 ACYP2 PATE4 MAP4K3 HNF1B PTPRZ1 PCDH11X CCDC82 CLCF1 ZNF521 WAPL DEPDC1B DAZ3 ETF1 NCOA4 ZNF570 LYSMD3 IL16 LARP1B MED28 BRIP1 NTRK3 FBLN5 GDA BHLHE41 UBE2I ACSL4 VLDLR RALB CBR4 TRPS1 RFX7 TAF1A UNC119B SMAD5 PKD2 TRMT9B TBL1XR1 STS ADCY9 SOAT1 ETS1 SDK2 ZMYND8 FLI1 PAN3 POLR1F ACOT11 CHAC2 RECK HS3ST1 RNF2 PNRC2 EIF2S1 ELMOD2 STAT1 FMR1 UFL1 GAB1 SALL3 ZNF224 TBCA YWHAB THUMPD3 RNF39 TFAP2A MCC HELB INTS6 CREBRF TRMT11 ST3GAL2 CHMP2B LFNG E2F5 MTMR12 BNC2 IRX5 RBFOX3 RRP15 COG6 BACH2 NAA30 KLHL20 IPO7 NRG1 MARCKS RP2 MORF4L1 FBXL20 HDAC9 ITPR1 SYT10 OXGR1 CERS6 RALGPS2 CYRIB INS-IGF2 ORMDL3 ABI2 METTL8 SYT16 ELF2 SNRPB2 CLOCK BLOC1S6 ARL15 ADGRV1 TOPBP1 GIT2 SUSD5 ZEB2 HBS1L NIN CDYL2 NYAP1 GMFB KLHL42 ERICH4 PCNP FGF18 SESN1 MSR1 LEMD3 SFTPA1 CRTAP STK17B FBXO30 HPF1 CA2 GNB4 EIF4E2 RIT1 CHST9 NUDCD1 TAP2 ETFBKMT EIF4E3 FAT3 TMEM167A TBX18 SETD3 ITPRID2 SLC30A5 NSD3 NEDD1 MTMR9 SLC35D1 FAR2 CLIC4 LIMK1 ATP7A PAQR5 CDKN1B HAS2 CHRNA5 KHDRBS2 PELI2 SLFN12 GSKIP TMEM87B OSGIN2 SRGAP1 NEK10 RELN PREPL EMCN GREB1L CAMK4 MSL2 C18orf63 G3BP1 KCNH8 DTNA CEP41 STX7 MOB1B ITGA1 RAB33B NECTIN4 DLGAP2 CEP55 ZFP28 NLGN4X TMEM161B RBMXL2 SBSPON COL21A1 ZDHHC2 LAMC1 GSTA4 DIRAS2 CASK TACR3 SCAMP1 RBM48 DMRTA1 CAMKMT B4GALT6 AHR TMX4 TRIM71 KMT5B GLCCI1 GTF2H3 CPM MMUT AMMECR1L BICC1 ABAT DHX33 FUBP3 CNTFR GABARAPL1 EPM2AIP1 GJC1 FRS2 BTF3L4 SERTAD4 RNMT SLC25A36 ELL2 CEP350 NANOS1 ZNF25 CIP2A AP5M1 HIPK3 SLC16A2 MAFG ARID4A ATF7IP SNX16 CHML RIPK2 TYW5 FITM2 LTN1 ZBTB10 RBM8A ITGA10 GOLGA7 WIPF1 CHD7 PRMT3 G6PC2 LTBP1 RABEP1 IAH1 BRWD1 CNTD1 HEG1 RIMS2 CCSER1 TSPAN13 ZBTB38 BMS1 LANCL3 SWT1 NPHP1 CREBL2 PPP2R1B SYT14 CCR2 KRABD5 PDGFA ZFTA SLC17A4 STARD13 MGAT4C ING3 FBXO10 KDM6A MAP1B PCYOX1 KIF13A CAMSAP2 CSNK1G3 ATP11B YOD1 HLF ZNF19 RNF11 PAPOLG ZCCHC14 PCMTD1 CDR2L ZNF347 GRIA4 DCDC1 AGL CCSAP ERBB4 ETV1 RAB21 MAPK9 INHBA EPS15 NCS1 TIGAR PPID SLC35E2B ACSS3 SNAPC1 NOMO3 TOGARAM1 TMX1 PCM1 ABRA XIAP MOB4 CFL2 SYNJ1 KL ANKRD28 PRDX3 PLXNC1 RBFOX1 PRKAB2 PEDS1-UBE2V1 PYGO1 CHD1 PIAS2 MYZAP MOSMO LANCL1 ANKRD66 EXOSC3 FAM161A CPED1 MAP4K5 WNK3 ARPC2 WDR91 CD96 TFIP11 TRIM2 ADD3 TCF4 BCL11B USF3 CASR TMEM196 SOX2 C1orf141 PPP1R10 NXPH1 MMD ATAD2B CDH7 NIPSNAP3B PPM1E LIN7A ZFR TREM1 ZNF621 CCDC50 OTUD6B CHRNA6 COL5A2 GTF2E1 DIXDC1 MYOF GTF3C4 ZNF395 ZDHHC6 MTF2 STAC ITPR2 GABPA ZNF850 ATP13A3 SLC25A30 GOT1 TNRC6A CHD6 DCUN1D4 BPY2 KYNU NOL12 LMO7 SP3 PROX1 PALS2 FRAS1 FOXN2 CASTOR2 PPP3R1 SYNE1 ZNF674 HDIP1 GPR107 PDPK1 PCDHB5 KCNQ3 NCKAP5 KDM5A SYNJ2BP LRATD1 PIKFYVE RPRD2 SLC35A2 ELMOD1 ANKRD40 SNAP25 IRAK1BP1 ALKAL2 ZMAT3 ROCK2 HOOK3 AVPR1A BTBD9 FOXK1 TAFA5 PLXNA2 C5orf24 ZNF773 EID1 MSMO1 FBXL16 EP300 RAB30 YWHAE NRIP1 TARDBP SNX13 PKP4 BMPER TLL2 PCNX4 GAD2 PSPH SHOX2 TAF5L CTBP2 ING5 SKP1 EIF3J HIVEP3 RSF1 USP8 DAZ2 PHLDB1 MTDH ADAMTS3 RAB18 MCMDC2 GLI3 INSM2 PLEKHH1 WDR70 KCNJ6 AMFR CDC42 STEAP4 NTNG1 SUZ12 ERV3-1 CFHR1 LIFR SLC6A1 ADCYAP1 UGCG UFM1 TERF1 MTMR1 AP1S2 VPS13A ODF2L SLC35F1 FRMD6 POU4F2 WASF3 ZRANB3 TRIM62 OGFRL1 TBC1D12 SHCBP1 PRRG4 ZMYM4 MGAT4A ERBIN NR3C1 CADM2 GATA4 DACH1 UGT8 PPFIA1 GPR173 CKLF KIF14 G2E3 MYCN MMD2 TFPI HPS5 ARHGEF3 ESM1 ARMC3 RBM24 BAP1 LCOR HLTF SLCO5A1 KCNA1 SLC14A1 KBTBD6 SLK LOC128125822 UBXN2B CILK1 CHRDL1 SSBP2 GBE1 NUDT3 HFE PLOD2 SLC15A2 DLC1 SGMS1 NPNT KRR1 ATR MIER3 SOCS6 RAB44 CEPT1 MAP2 SERINC1 OTOGL CCNE2 AFF3 COPS3 DCN PCDH9 AGFG1 KSR1 COL4A1 KAT2B UFSP2 OXR1 TMOD3 UBE2D1 KLHDC1 STX16 SCD TLL1 ZNF708 PAXIP1 ZCCHC24 YTHDF3 NSMAF RANBP9 FBXO22 SUGT1 ENPEP RPS6KA5 TXNL1 C19orf12 STRADB REEP1 RNF215 TMEM170A NUFIP2 KANK2 WNT16 PIGM SLC23A2 DGKH MAPRE1 THAP1 MBNL2 WWC3 CREBZF MIMS1 ASH1L HS2ST1 ZNF207 ADAMTS4 CIMIP6 ANGEL2 BMI1 FREM1 SORCS3 TMTC3 KPNA4 PDZD8 TCAIM ERI2 JAZF1 TRIM44 LMAN1 ATP2A2 CFAP97 ACTR8 GATC PAM HNRNPM ZBTB25 GPRASP2 TCF24 FBXL3 GLG1 GET1 REV1 TUBB2A OCLN SCRT2 CCNYL1 MRE11 POM121L2 HMGB3 OTULIN FNBP4 PLPP3 ZNF566 CREG1 DENND6A PPP1R9A SGIP1 PPP1R8 CHMP5 NCOA2 YPEL2 LDLRAD3 RHOJ YIPF4 MED13 SCAF11 SWAP70 RANBP17 CSMD3 TOX MTAP NR2C2 VAT1L PRKACB GOLGA6L10 TTC39B DIDO1 KRT80 FYN DDI1 NRXN1 DERL1 NRBP1 MIEF1 GRIN2B MTSS2 SLC4A4 HLCS TP53BP1 GOLGA8A ERN1 AKAP11 GIN1 CDH6 CDK19 NSD2 LIG3 GPC6 SYT1 MGAT2 FHL1 GPR27 CECR2 PCDH19 RAC1 LMO4 CHAF1B RBM12B TP73 MTMR10 DNMT3B PROSER2 NLRP11 MAL2 COL4A3 AEBP2 MON2 CRKL NUDT21 PPP4R2 CNEP1R1 C2orf15 LRRC40 IPMK SLIT2 NCR3LG1 APAF1 LUC7L3 CD274 SOX6 ING2 CENPQ PPP2R5A ERICH3 NTF3 PRKAA2 FNTB SULT1B1 PSAT1 CYP11B1 ZNF678 PAX6 SIKE1 GULP1 EIF2S3B ADAMTS6 ZDHHC21 FAM169A C6orf62 KCNU1 GRID2 EIF5A2 ABTB3 BOLL RPL22L1 ARL3 LIN28B ZKSCAN8 TBX5 TAOK3 NSRP1 RIF1 ARGLU1 RBBP9 SEC63 IRF4 CBX4 DESI1 TMEM106B FNDC3B MTCP1 RABGAP1L FXR2 INO80D TBCEL ATP6V0A2 SLC5A12 C21orf91 ZNF445 CHRM2 PALM2AKAP2 CYTH1 TMTC2 SEC23A CACNA2D1 SOCS5 GTF2H1 RTKN2 ADH1B CDC27 SUPT20H DENND2C VTA1 CGGBP1 ZEB1 RASA2 BCL2 KIDINS220 JUN MON1B GXYLT1 PPP4R1 MBNL3 MINDY2 KCTD12 SRSF3 SMAD9 ASRGL1 CNTN1 CTDSPL2 RPE NAALADL2 RDH10 HMGA2 NFASC TBC1D22B ITGA9 MAK NRBF2 CEP20 MFAP5 GLRA3 SIX3 SERPINI1 DGKK SIAH1 INTS8 TTC5 TRHDE KLF9 ABCC9 SULF1 MAPK1IP1L COPS8 MEX3B PJA2 POLK GPRIN3 FGF7 DSC3 CKAP4 GRAP2 ELOVL5 GABPB1 RBM25 ATP11C RALYL NAP1L1 TLK1 ABHD10 DNAJC10 THRA TGIF1 JAKMIP2 MPZL3 PDIK1L IKZF2 SDC2 MRPL42 DR1 ACACA KHDRBS1 HIPK2 TENT4B ARL4A PROK2 USP38 ZNF217 ZNF274 PMM1 AGAP1 SRSF10 HECTD2 ONECUT2 TOPORS SLC16A7 BAG6 BRD4 MAMLD1 ZC3H4 JCAD LCA5 FMN1 HDHD2 FOLH1 TIMP2 THAP2 CELF1 NEGR1 FUNDC1 CPXCR1 SRF PFDN4 FSTL1 ZBTB7C MAP3K4 SAMD5 ARHGAP20 PPP1R18 ZFAND6 ANKRD33B HS3ST3A1 UBE2V1 DPP10 RHOA SMURF1 USP47 REEP3 SMAD2 NCKAP1 WDFY3 MARCHF7 DAZ4 DACT1 NSL1 TMEM123 DAZ1 TMEM14A RIMKLB RBM46 G6PC1 SLC30A10 PTCH1 IREB2 FN1 DDIT4 PLPPR4 XKR8 PIN1 CLINT1 BET1 MOSPD2 FERMT2 NAP1L5 SPRED1 CDH8 RNF170 RGL1 ACTR6 ENOX2 DHX9 LRP4 SLC4A7 HSPA13 HSF5 ZC3H11A CLIP2 SNAP91 C11orf58 SMARCAD1 CDS2 TOR1AIP2 SCP2 IFIT5 AMOTL2 WASHC4 USP6NL TRIO PRRC2C ANKEF1 RAB3GAP2 RAB11FIP2 CCDC177 NCOA3 GPR180 ULK2 NCK1 PAQR3 PSMD12 AKAP19 CHSY3 MMS22L LRIG2 TSC22D2 R3HDM2 SCN3A AFF4 GATA2 BCL2L11 SLC6A11 ZSWIM4 TOB1 HSDL1
Column: media-9.xlsx-GENE_all-Unnamed_41
Caption: the total 64 miRNAs identified, 50 had targets commonly predicted by all three software (**Supplementary Table 7**)

Paper: PMC10245807 (part 5 of 20)
